Source: Rummagene, which extracts columns of genes from supplementary tables. Genes are given as human symbols even where the study used another organism, and not in the table's order.

Genes (209): CDKL5, FBXO22, SLC25A42, MARK4, ADNP2, CES4A, TMEM59L, ARMC6, CPLX3, FOXK2, FAABTP, CLTCL1, RBBP7, GRB2, RAB12, LONP1, SORL1, MYG1, SSTR3, ERICH6B, MOCS3, EID3, TRAF3, TCF25, PTGES3, SIN3B, ZNF592, GNB1L, EEF2, CMAS, GTPBP3, SBK1, HS6ST2, STMN3, DDRGK1, PANX2, TVP23B, DYRK1A, CNTNAP1, PRKCB, CDYL2, ARHGAP36, LMAN1L, LANCL3, PDZD9, UBL4A, TSHZ3, EFTUD2, ARVCF, SBF1, AKAP5, MPPED1, TIMM50, AMFR, RAB9B, TRMT61A, FRY, SKA3, NXPH4, GPRASP3, CNTN1, DGCR6, PGP, GID8, NSDHL, ENOX1, AP2A1, BAHD1, NOVA2, PRMT7, TENM1, GH1, CYGB, SC5D, APC2, SUGT1, RERG, RTTN, SLC2A3, VAT1, SLC6A4, CSTF1, RPS6KA5, PITPNB, MED26, PRR19, ZNF263, DGKE, SLC7A6, CCNP, PRMT1, TMEM179, KICS2, TOMM40, PWWP3B, MED6, MYPOP, MEIS2, ZDHHC22, XPNPEP2, ADARB1, NOG, ZNF845, BORCS8, ZNF584, ABTB3, SLC43A2, ADRA1D, RAI1, GCAT, ZNF132, NRGN, SARM1, CACNA1I, MPND, SSBP4, PPM1H, JKAMP, GPATCH1, NPAS1, NTHL1, TMEM35A, LRP3, PTPRT, CELF4, NPEPPS, KCNMB4, ZNF585A, CCDC177, SYNGR3, RPP25, MOCOS, TLNRD1, GALR1, GLA, GNS, APOOL, KLF16, KCNG1, PTCHD1, ZNF689, BCAS4, SHISAL1, KDM2B, ANO1, SCML2, ZNF93, CSNK1G1, AREL1, PDPK1, ZFTA, SLC2A14, CAMKK1, NALCN, ICAM5, ALG11, CACNA1H, UNC119B, RFPL2, RASGRF1, CARMIL2, PARVB, SPTBN4, GABRG3, RTN1, DOP1B, EIF2S3, TMLHE, GDPGP1, CA4, PPP1R16B, RNMT, SLC37A1, CPNE6, ZNF653, TTLL12, ADAMTS10, SORD, SLC35G6, MAGED1, GLCE, KIRREL2, MLLT1, ZNF331, PBX4, PLEKHD1, ZNF821, TIPE1, USP27X, SLC25A23, RTL1, FXR2, BOLA2, GEMIN7, ZNF843, CIT, TBC1D16, ZNF569, MYO5A, SLC9A5, ZSWIM3, PSMD12, CEMIP, ZNF835, LRFN5, TUBG1, PHLDB3, NPTX1, PRR15L
Column: elife-70779-fig8-data2.xlsx-Raw_enrichment_results-Unnamed_1027
Caption: of the adjusted p-value of each term. See also Figure 8—source data 1 and **Figure 8—source data 2**  Enrichment results of the genes in the consensus module (colored ‘turquoise’)

Genes (212): SMPD3, NOPCHAP1, NUP50, POLR2A, HSD11B2, CCDC32, RPTOR, PPHLN1, XK, UNC13A, NCAN, RAB26, ATP2A3, ESCO1, RTL6, ZNF317, TTC9, NUMBL, FHOD3, NFE2L1, SACK1G, DBNDD1, ALPK3, ANKRD34C, CTSA, PRDM4, ZNF519, PRIM1, SPINDOC, SIAH3, FAABTP, ATF5, CHRNA4, SPRED1, PKNOX2, ENTREP2, ACYP1, DGCR2, BBC3, TRHDE, WDR4, CALCOCO1, NMT1, DNAJC5, SPPL3, CENPN, BICDL1, ARPP19, ZNF682, TBC1D30, KCNG1, ARSG, CSNK1G2, TOM1L2, CNMD, DNAAF9, NPIPB12, CHAF1B, TMEM145, SRSF6, PTGES3L, DCAF11, SGSH, CDKL5, ZBTB7A, FGF14, MTCL1, SORL1, GPR68, NUP93, EEF2K, PNMA3, CACNG3, SHANK2, ZCCHC18, ZNF441, ADNP, NF1, EIF3L, XPOT, B3GALT5, SPTB, KRABD5, HSP90AA1, SUCLA2, NHS, WDR88, PTPRO, RIT2, SEPTIN5, PRMT7, R3HDM2, PKD1, PARD6A, UTP14A, AMN, TPSB2, MDGA2, SLC8A3, TMEM38A, ZFP64, ANKRD27, STK26, SLC25A41, DGKE, NBR1, SULT1A2, RNF43, SLC2A3, TMEM63C, MLLT1, HAPLN4, CKAP2, GPI, DENND6B, PPP1R37, SHBG, SAFB, JMJD6, NUDT10, RHOF, ULK3, CPLX3, MPP1, LRRC37A3, ST8SIA1, PDXP, MAGED4B, SIX4, UBXN6, TANGO2, FLYWCH1, PDK3, APPBP2, RADX, STARD5, SPRY3, DCAF12L2, ZNF875, KLHL26, TOP1, FGF9, MCHR1, NETO1, RASL10A, UBASH3B, RTL10, ZGLP1, CALM3, ARMCX3, PRNP, RNPS1, SH3KBP1, HIPK4, RILP, TUBG2, PABIR2, MAPK8IP2, PSPN, GEMIN7, KL, CLIP3, SLC25A42, FOXJ2, ERCC2, DUOX2, MYADM, KCNG2, ELL, DPY19L2, SCAMP5, CFAP119, BEX5, PCBP3, ATP9A, CHM, MC1R, BAG5, REPS2, TIGD7, PLK5, TCEAL1, ZNF575, TNFSF9, DYRK1B, NOVA2, KIF23, ZNF324B, ZNF774, CEP170B, RAB40B, C2CD4C, MPPED1, AKAP1, CPT1C, OCEL1, LRRC36, ZNF570, ZNF14, KPNB1, RAE1, SERP2, SHISAL1, PSMD7, BORCS8, CCDC177, SYN3, PEG3, PIF1, NRG4, RTN1, EVPL
Column: elife-70779-fig8-data2.xlsx-Raw_enrichment_results-Unnamed_1028
Caption: of the adjusted p-value of each term. See also Figure 8—source data 1 and **Figure 8—source data 2**  Enrichment results of the genes in the consensus module (colored ‘turquoise’)

Genes (207): GNB1L, EFNB3, UNC119, DOC2B, SLC25A17, C12orf75, KRTAP5-7, KREMEN2, SLC23A2, GPC3, UBASH3B, RAB35, OCRL, WIF1, ZNF335, POLR3E, CCDC188, TM6SF2, TEX30, CELF4, SEPTIN5, INHBC, IRGQ, LRRC49, MAPK8IP2, AKAP1, DNAL4, SIX4, SRSF6, ZFP64, ZNF569, SLC25A14, MEGF8, SULT1A1, RAB26, PRPS1, SUGT1, KCNC3, THAP11, BABAM1, BRCC3, C2CD5, PRDM15, SYT4, NEFH, PPP1R13B, POLR1G, CAMKK2, ZNF324, NECAP1, SENP3, RCCD1, FAM156A, KLF16, ESRRB, MEX3B, CDH13, TMED3, SLC25A23, ZNF493, ZNF512B, PKNOX1, NUP50, L3MBTL1, FXYD7, PPP1R37, MOCS3, GNS, PTGR3, FDX2, ARMCX5, SCML2, TBCD, UBE2I, LONP1, NTRK3, TSHZ2, BCAS3, DPF1, TSPAN7, ARMCX2, SHANK3, HTR2A, GCAT, ATRN, LRP3, VAPB, SLC8A3, EGLN2, GOLGA8H, RTL8B, CRTAM, NAB2, LBHD2, KCNQ2, ZNF93, SUCLA2, SACS, PNMA8B, MTFMT, AP2A1, TDRD12, SMPD3, SHC2, LRRC37B, WSCD2, SIN3B, ATP6V0D1, SLC26A11, HSD11B2, CRTC1, UBE2G1, OR2C1, MTHFD1, LTBP4, PCDH8, ARL2BP, MTMR4, MAP7D2, RTL6, TMEM266, STT3A, SIM2, DNAAF2, NAP1L3, MRPL10, FOXJ2, ZKSCAN2, TSLIG3B, TUBB3, EPX, SLC35D4, UNC13C, UBE2Z, ATP9A, DACT3, MED6, ATXN7L3B, MAP3K9, CBX5, TRHDE, LANCL3, MFSD11, FBXO22, ULK3, FTCD, RPUSD2, MAZ, CCDC88C, NUDT15, TOM1, MAP1S, SIRAL2, MARK2, CCR10, RAB15, CREB3L3, ZNF382, MAP3K14, FAM219B, RS1, PSMC4, SHF, CRB3, PNMA6F, RALBP1, ARL4D, RNF157, FBXL19, RPA1, NBEA, PRICKLE1, NHS, SLC66A2, ZCCHC18, NUDT11, B9D1, PRKCG, KICS2, RGS9, PLEKHA5, CASKIN1, DRG2, VPS35, NGB, BAIAP2, IPO4, ABCA3, MCOLN1, SSTR2, ZNF69, BLOC1S3, RADX, RUNDC1, PSPN, REX1BD, TRAF3, GLG1, NCAN, ZNF772, ZNF559-ZNF177, MEIS3, SEMA6B, ZFP90, AHNAK2, AP3D1, BCL7A
Column: elife-70779-fig8-data2.xlsx-Raw_enrichment_results-Unnamed_1029
Caption: of the adjusted p-value of each term. See also Figure 8—source data 1 and **Figure 8—source data 2**  Enrichment results of the genes in the consensus module (colored ‘turquoise’)

Genes (206): HPRT1, EPX, FSCN2, DCLK1, ZNF426, GPHN, EFNB2, SH3KBP1, OCEL1, BCAT1, SPINT2, SP6, NUDT15, GPRASP1, FAM219B, NUMBL, BAIAP3, KCNG1, METTL2A, RRP1B, NPTXR, CYP24A1, JHY, ZBTB45, UTP14A, FOSB, SUCLA2, CACNG4, ZFP90, RPH3AL, IRF2BPL, CDH3, KRTAP5-8, RTN4RL1, DET1, GARIN5A, ANKRD54, ZNF780B, PRRT2, MESP1, CNKSR2, ZNF208, PGS1, DDX3Y, SART3, TSPYL2, RHOT1, MYZAP, RASD2, VAPA, RCOR2, PKMYT1, FNDC3A, PHOSPHO1, SLC38A8, NPAS1, TRIP11, NRG4, CDR2, GTPBP3, ANKRD24, XPOT, MYBBP1A, MINAR1, TSPOAP1, RNF112, HOMER3, FXR2, MLLT1, KCNC2, FAM90A1, PIGS, ATP6V0D1, CHRNA7, ZNF174, YJEFN3, GCHFR, THAP10, BOLA2, CRB3, ZNF567, THOC5, CNFN, SHC2, ALKBH5, PCNT, VAT1, TSC22D3, COG1, ORC6, RGS6, ZBTB25, TBC1D30, STK26, PUS7L, CTCF, KCNG2, RPP25, KLHDC2, NSF, CNTNAP1, DUSP3, CX3CL1, ZFP64, PDCD7, CDS2, CPAP, CRTAM, SIRT4, PDE1B, ACRV1, MARK4, MAGED1, PRPSAP1, PEAK1, RTN4R, NXPH4, CASKIN1, B3GNT4, ACR, XK, CHGB, TP53RK, ZNF682, RTL8C, JAG2, PCDH20, SLC8A2, ATXN7L3B, TCEA2, DNAJB7, TOX2, AMN, TTC9, CDKL5, GPI, TMEM59L, ADAM20, ATP6AP2, CILP2, SHANK3, TFF3, ERCC2, CAMSAP3, CALM3, ALOXE3, TRIB3, EFL1, MADCAM1, HS3ST4, ASPG, CACNG8, CNMD, L3MBTL1, GTSE1, ATF5, RAI2, PRPS1, SLC25A41, BEX5, INHBE, YIPF2, SETBP1, GNAS, ZNRF1, JSRP1, GNB1L, STX1B, GMPR2, RTL10, CSNK1G2, RMC1, KCNN1, RAB39B, RASGRP1, ZNF878, EEF1A2, ARK2N, RNF34, ENDOV, ZIK1, PPM1E, PNCK, SLC38A6, HLCS, FAM133A, EIF5, TIPE1, GPATCH1, ATP1A3, QTGAL, NUAK1, CMAS, EDC4, UPK1A, NUP50, CCNF, ZNF180, AFG2B, ADISSP, PRC1, MLST8, TBC1D8B, TMED8, YEATS4, TUBB4A
Column: elife-70779-fig8-data2.xlsx-Raw_enrichment_results-Unnamed_1030
Caption: of the adjusted p-value of each term. See also Figure 8—source data 1 and **Figure 8—source data 2**  Enrichment results of the genes in the consensus module (colored ‘turquoise’)

Genes (209): FXYD7, BMP2, DACT3, CYB561, ZC3H7B, MED6, VPS18, CEP170B, MLST8, BTBD2, MESP1, PHLDB3, VCPKMT, ALDH1A2, ZFP64, HSPA8, OTUB1, PDXK, KPNA2, ZNF597, FITM2, RPP25, ST8SIA1, FAM222B, HDIP1, FGD1, SAMD15, CDADC1, SV2B, ZNF626, ACSL4, C17orf75, TMSB15A, PATE2, ST8SIA5, RBFA, KLHL1, CHGB, SLC30A4, DDX28, AKAP5, TRIM37, RHOF, NFE2L1, DYNLT3, TMEM117, PRPS1, VPS33A, ZNF74, CYP24A1, LBHD2, ARHGDIA, SCG5, CBX7, CARMIL2, R3HDM2, DCAF4, ZNF134, JHY, KRTAP5-9, CIPC, NALF1, SIRAL2, IL17RA, TSPAN7, OPA3, ZNF91, NAPG, SLC47A1, MBOAT7, MAGED4B, SCML2, GATC, RGS6, MARS1, ZNF563, STK26, HCN2, HS3ST2, MPP2, CIAPIN1, KCNMB4, NR2E3, BECN1, ZFY, TIMM29, DPH1, TMEM229B, RTL10, LGMN, LINGO3, NUDT14, ARNT2, SOHLH2, PCDH19, ACR, PIN1, UNKL, RNF43, DYRK1A, GPRASP2, LOC102724200, STMN3, CTCF, SHD, PPP1R1A, SRXN1, CATSPERG, CDH3, SULF2, RPRML, WIF1, SLC37A1, DBNDD1, KPTN, FNDC3A, NLRC3, MBTPS1, ZNF829, WDR88, EFNB3, TANGO6, PDZD4, POLR1G, TTC39C, ABHD8, KCNC2, CPEB1, EIF3L, GTSE1, SULT1A4, MAST3, CERK, PBX4, TMSB4Y, CORO1C, SCAMP5, PVR, PRR36, UNC13A, EDN3, MTMR4, GPC3, LIAT1, CLDN6, KLHL26, CASK, ZNF526, ALOX15, NBR1, FOSB, FSIP1, EPB41L3, PCDH8, HES7, PABIR2, MIEF2, KCNK15, TEDC2, CILP2, ATP8A2, RIC8B, NIPSNAP1, TRMT61A, DNAJA4, FOXRED2, PGP, ZCCHC3, KLHL34, EGLN2, RAB37, KRAS, TIMP2, HACD3, TBC1D22A, EIF1AX, ZFP1, PDHA1, ZNF668, SUGP2, SIPA1L3, CDC25B, BBC3, TGM1, NUDT15, DOK5, CDIPT, PSPN, M6PR, MAP3K10, PROSER3, CAPS2, ZNF473, RPTOR, MCOLN1, SLC25A23, MESP2, TMEM266, UBE2O, CDC50B, ARVCF, MADCAM1, ASPDH, GNS, ASMTL, GSG1L, NXPH3, SMIM10L2B, PTPRS
Column: elife-70779-fig8-data2.xlsx-Raw_enrichment_results-Unnamed_1031
Caption: of the adjusted p-value of each term. See also Figure 8—source data 1 and **Figure 8—source data 2**  Enrichment results of the genes in the consensus module (colored ‘turquoise’)

Genes (207): PTPRR, ARMCX5, ST8SIA2, FADS6, SCARF2, TBC1D30, CIC, RTL8B, LILRB5, ESYT1, CABYR, PVALB, CASK, PAK3, GLTPD2, TOMM40, EIF5, CHGA, KCNJ6, TRMT6, CDADC1, LSM14B, G6PC3, TTC9B, CRB3, AHSA1, PEAK1, ARG2, LRP3, LIG4, DOK5, CHD3, TAFA5, KCNC3, CANT1, RIOX1, DCAF4, HYLS1, ZDHHC22, INHBE, CDKL5, BAIAP2, MAP2K1, CDKL1, HSDL1, RTL9, CCNA1, PPM1E, MTHFD1, HDHD2, FLOT2, DDA1, VAMP2, SLC16A8, PSMD11, RTBDN, TGFBR3L, RNPS1, SENP8, SLC25A41, AHNAK2, IGFL4, TM7SF3, ATP1A3, HAS3, TBC1D24, GTSE1, FOSB, MTMR4, SPOP, FBXO22, PRSS8, PI4KA, BEX1, ACE, ATP6AP2, PTCHD1, SPTB, CLMP, SMARCA4, ADNP2, AP3B2, RNF6, PLCB1, DENR, NLRC3, USP31, CYGB, BCL7A, SGSM2, FAM156A, ZNF66, FNDC3A, ZNF541, UPK1A, C2CD5, LRRC4B, SH3KBP1, NF2, RNF121, SMG8, CRABP1, PLCXD1, KCNB1, CEMIP, TTC9, FLRT1, BTBD6, TMEM121B, TANGO2, MESP2, RABGGTA, UBE2Z, ESRP2, OLFM4, NPAS1, MAFG, POLRMT, STS, GPRASP3, CRTC1, MAGED2, SEZ6L2, ARL4D, ZNF93, ZNF585A, TSC22D3, ZNF681, GNAL, KIF5A, LIPC, CLEC4G, DOC2B, PARD6A, MRPL10, TANGO6, CBLN4, ZNF575, ZNF14, RIMS4, ABTB3, DPF1, MAP1S, YEATS4, HS6ST2, KPNA3, AKAP10, TMPRSS9, KLHL34, ADAT1, SLX4, NPIPB12, NETO2, TVP23B, BOLA2, TEF, PTPRM, PGBD4, PIK3R2, OSBPL8, SSTR2, DOK4, HPRT1, GDPGP1, CHP1, CLCN7, ZSCAN1, AIRE, MZT1, ARMC6, PKNOX1, SHFL, VPS53, SAFB, DUT, FSD1, BAG5, CTIF, SMIM10L2A, NELL2, CABP1, CSTF2, MEIS3, CDK16, NRSN2, GABARAPL1, DNAJC5, JSRP1, PTGES3L, ZNF213, RTN2, PGP, TTPAL, KIRREL2, HCN2, CAMSAP3, ATP6AP1, LOC102724594, GGN, NLGN4Y, AP5S1, UBE3B, MGAT3, TBC1D22A, GPR176, SCRT2, CARMIL2
Column: elife-70779-fig8-data2.xlsx-Raw_enrichment_results-Unnamed_1032
Caption: of the adjusted p-value of each term. See also Figure 8—source data 1 and **Figure 8—source data 2**  Enrichment results of the genes in the consensus module (colored ‘turquoise’)

Genes (212): GNG7, CHMP1B, ATP6V0C, CLPTM1, KPNA3, C2CD4C, YWHAB, FAM110A, ZSWIM9, CTIF, CHTF8, RTL8B, PRR36, FGF22, PKIG, SLC25A15, PARP6, BTBD1, NLRP2, SHANK1, MBTPS2, CERK, SLX4, GDPGP1, ADAD2, MED21, USP22, RAB12, KDM5D, CDK16, PANK2, CDYL2, PCDH20, EARS2, MARS1, KCNMB4, ZNF41, ZNF66, SP6, GPRASP1, MOAP1, TAFA5, HOMER2, CLEC4G, KCNH6, FAM174B, PNMA8C, MAPK8IP3, KLHL22, RTN4R, PRSS36, HOMER3, PAK3, PRR4, ALKBH1, ICAM5, TMEM266, PIP4K2C, RAE1, FGF13, HIPK4, RTF1, LRFN3, TRO, ZBTB25, TRIB3, RAB15, KLF5, SLC8A2, RTL8C, LIAT1, SLC25A23, SPINT2, ZNF93, CBLN4, PAFAH1B1, UNC119B, BEX1, JAG2, MINK1, GRIK5, PFAS, EIF2S3, IGSF5, TRPC5, ACSL4, COPS2, EIF1AX, PARD6A, DENND6B, PPM1E, DHRS13, GRAMD1B, HPRT1, XRCC1, TLNRD1, KCNJ4, DYM, ZSCAN18, ZNF774, CHRNA5, RBFOX3, SPOP, FAABTP, PLA2G15, BCAT1, ZNF430, TCEAL1, SNAPC2, HAS3, ZNF263, SPRED3, RORA, OPA3, ZNF569, STIP1, PDE2A, RUNDC1, PVALEF, EIF2S3B, KCTD2, SLC38A1, MAZ, ZNF74, SLC12A6, IRS2, PPEF1, CRIP2, TRMT61A, MPND, MYADML2, SLC25A42, UBL4A, CDADC1, LINGO3, GTPBP3, GARIN5A, DNAJA4, CCDC62, COG1, DDX25, ABCA3, SS18L1, TMEM63C, KCTD17, GPI, PROSER3, ZNF512B, ADCY9, DUSP3, GEMIN4, MIEF1, ASMTL, HDAC5, SACK1G, TRPM2, LCTL, KCNAB3, RDH11, TRIM37, RNPS1, FAM117A, GFOD2, GIT2, SYT1, MAP3K9, TUBB4A, VPS33A, KATNB1, LONP2, PLCB4, LENG9, KCTD13, CABP7, PPP1R13B, SHROOM2, ZNF521, INSL3, SLC9A7, RBM11, PEX26, CDK5R1, PAFAH1B3, AURKA, NAV3, VSTM2B, TSPYL2, HSD11B1L, PRDM4, TRMT2B, SPC24, DLEU7, ACOT4, RNF41, EIF2AK4, SULT1A4, DHX40, TNFRSF13C, JMJD6, MAST1, BMP2, NOP9, SERPIND1, PTGIS, ZFYVE1, ATL1, CDK8, ZNF682, RAB3A, U2AF1, BBC3, WIF1
Column: elife-70779-fig8-data2.xlsx-Raw_enrichment_results-Unnamed_1033
Caption: of the adjusted p-value of each term. See also Figure 8—source data 1 and **Figure 8—source data 2**  Enrichment results of the genes in the consensus module (colored ‘turquoise’)

Genes (212): TGFBR3L, UBR7, SCN3B, BMAL2, KBTBD6, CHRNA3, MFSD11, ZNF329, PDE4C, NUDT14, ZNF493, DENND6B, NPIPB12, KCNN4, SPPL3, ZNF574, CAMTA2, ALOX12B, CCDC47, SLX9, TRIM37, PRH1, NRIP1, UBXN6, SAMD10, TDRD9, PLCB1, SYN1, CDON, TRHDE, DOC2A, TOMM34, DYM, SPATA2, CSTF1, GPHN, KLHL13, SCARF2, MEIS3, SNAP29, RANGRF, KLHL1, ZNF41, TEDC1, USP10, ARHGEF25, THAP11, PRRT2, GEMIN7, CNKSR2, RIOX1, ANKRD52, ZNF774, DENR, BTBD1, TRAP1, ABCA3, KLHL26, VPS53, KAT7, PDCD2L, TAF4B, NIN, CTXN1, TNFSF9, CBX8, GIT1, SMG8, RTL8C, TIGD7, WSCD2, PAK5, SHROOM2, PNMA8A, SSTR3, VAPA, RAP1GAP2, FGD1, CRABP1, USB1, GALK2, PNPO, CENPN, KLK5, ABCB9, DYNLT3, FAABTP, SYNE4, G6PD, LRRC4B, PDHA1, PRR36, SIPA1L1, MANSC1, SLC7A6, LPCAT4, RNASEH2B, TBC1D22A, IL13RA2, PNMA1, RAB37, TLN2, MPPE1, MEIOB, PEAK1, PTCHD1, ITGA3, RAB3D, RSPO4, GGN, LIN7A, ZNF681, PCP4, MPP3, UNC45A, ARIH1, DMWD, B9D1, ARHGEF17, CSNK2A1, RYR1, MOV10L1, SHANK3, DIRAS1, AKAP5, NLRP2, SEL1L, PRR19, PDXK, BORCS8, ZNF66, CACNA1I, ATP2A2, FARSA, TRIM72, GLOD4, SMIM10L2B, SPTBN4, GPRASP2, PDPK1, GRIP1, VAT1, KCNK4, TCEAL1, ARMCX3, ZNF714, KIF5A, AMIGO2, NGB, GFOD2, CHTF8, HROB, TMEM143, NPTXR, TUBB4A, TM6SF1, LONP1, PI4KA, HRH3, USP11, UTP4, KRAS, NOTUM, ZNF74, GP6, SYT1, TMPRSS9, UBFD1, CLTC, NOS2, KCNK15, STXBP6, RNF215, IGFL4, C19orf12, ZNF793, TMEM132E, DLEU7, ARHGEF7, KPNA3, ITPKA, KIRREL2, WASF3, TUBA8, ACTN1, RAB22A, DISP2, LIPG, SHC2, PALM, AAGAB, AURKA, MAGEH1, UCHL3, ARMC7, UNC13A, KPTN, HCCS, CCNF, N4BP1, MEX3B, RTL9, CORO7, ADRA1D, PDE4A, LRRC28, ZNF682, SMIM45, LDOC1, BAG5, FSCN2, SUGP2
Column: elife-70779-fig8-data2.xlsx-Raw_enrichment_results-Unnamed_1034
Caption: of the adjusted p-value of each term. See also Figure 8—source data 1 and **Figure 8—source data 2**  Enrichment results of the genes in the consensus module (colored ‘turquoise’)

Genes (210): PDK2, IDH3A, MLLT1, SEC14L4, SYTL5, EDC4, C12orf43, CHRNA5, GDPD1, PRDM15, MSL3, ZNF410, PPFIA2, SNAP25, AFG3L2, DTWD1, TMUB2, DACH1, PITPNM2, ALKBH6, INTS6, PTRH2, MAPK3, DGCR6, LAMP5, HES7, YPEL2, GSE1, EFL1, C15orf61, SYNE4, ADSL, KCTD1, CORO7, PYDC1, ZG16B, ABHD12B, KNSTRN, GSK3A, NOVA1, PIP4K2C, ZNF653, ACOT4, BORCS5, LYSMD4, OTOGL, KCNS1, CALR, NAPG, USP25, MYPOP, UTP4, PRR4, RCCD1, TM6SF1, MAGEC3, UNC79, CORO6, MISP, CSTF1, USP51, RIMS4, NFE2L1, TRHDE, LTK, ZNF222, TEX29, MRM3, MAZ, GALNT16, SMIM10L2A, ZNF181, LINGO1, CATSPERZ, ZCCHC12, CS, ACR, SRXN1, SYN1, MPP2, RASGRF1, MCOLN1, MYO5B, PPP1R37, CBX6, VAPB, MTRF1, LTBP4, ELAVL1, EPS8L1, HNRNPL, LONP1, CBLN1, ARHGDIA, TMED8, EIF2S1, TPM1, CMIP, GALR3, RPUSD4, TM7SF3, GPRASP3, SEPTIN3, PRNP, SNAPC2, TGFBR3L, TSHZ3, ZNF584, ZNF41, THOP1, ELL, KLHL22, SLC8A2, PPP1R9B, NUP88, PPP1R13B, GEMIN4, SMIM10L2B, VSTM2B, NAPA, FAM209B, NBR1, PGRMC1, NIPA2, KLK7, TMEM191C, CCNF, GATD3, ZNF66, MMP15, ZNF430, FLRT2, SCARF2, FAM168A, SHANK3, FADS6, RNF112, DLEU7, PANX2, ASPG, TCEA2, CBX4, KLHL34, ZNF540, RNASEH2B, ZNF493, NLK, CDIPT, MADCAM1, IKBKG, SH3KBP1, TMEM145, NDEL1, TEDC2, UNC45A, SART3, RAC3, SHANK1, ANAPC7, DNAJA3, SERPIND1, ATXN7L3B, DDX28, PAK3, GJD2, RYR1, FTSJ1, TAFA5, SIAE, DIRAS1, KLHL42, DCTN5, PLPPR3, SYNGR4, TMEM74B, CAMKK1, PNMA8B, BTBD6, TNFSF9, ZNF174, JPT1, GH1, SNAP29, LMO7, TMEM106C, LIG3, CDKN2D, GPR12, RGS6, TK1, ZCCHC18, SPTB, BCAS4, MAP1S, PRMT7, SYNGR3, TERF2, BBS4, GID8, CCDC62, ARMC6, RDH13, ZNF208, FTCD, ZSCAN2, PNMA8A, CRTC1, NCAN, TSPAN7, YEATS4
Column: elife-70779-fig8-data2.xlsx-Raw_enrichment_results-Unnamed_1035
Caption: of the adjusted p-value of each term. See also Figure 8—source data 1 and **Figure 8—source data 2**  Enrichment results of the genes in the consensus module (colored ‘turquoise’)

Genes (207): MZT1, TCF20, CPEB1, TMEM272, SLC6A15, CBX7, ZNF132, TIMM22, ANKRD34C, CNKSR2, SLITRK4, REX1BD, NOVA2, COCH, NUMBL, ZNF592, FKBP1A, ESRRA, ZSCAN2, LIN7A, ASB7, GGA3, ASB2, GNAS, SAMD14, TFF3, OPRL1, MTRFR, RAD23A, SLC39A9, ELK1, ZNF30, C19orf12, FRMPD4, P2RX6, SOX1, ZNF106, CTXN1, ATXN7L3, YWHAB, UBE2Z, TRIM9, CORO1C, CIC, CDH13, PSPN, ARL4D, CDH2, ABCB9, GNAL, SAMD15, PGRMC1, SMPX, ATP6AP2, SLC47A1, CDIP1, MLLT1, VAMP2, MAFG, ZNF554, DCAF4, MED21, NTHL1, MIP, RAB6A, FLYWCH1, VWA8, ZNF223, LSM12, DNAJA4, SEPTIN5, APPBP2, CHRNA3, RCCD1, TDRD9, CALM3, MANSC1, RAE1, YPEL2, PGS1, ANKRD27, PPP1R12C, FGF22, SMPD3, ALG12, CYTH2, PRC1, USP12, NRGN, ZNF430, MCOLN1, AIRE, CACNG5, KCNMB4, TMEM229B, TASP1, AARS1, SNAPC2, ARMCX5, FAAH2, ADAMTS10, CLIP3, STEEP1, B4GALNT1, MYH10, DKC1, ECSIT, PCSK1N, MGRN1, SLC25A17, NIP7, TUBGCP5, RNASEH2B, SLC9A6, HCN4, KLHL13, KLK7, KCTD2, FBXO27, ZNF556, ZSWIM9, RAB9B, MBD1, ATXN7L3B, DENND6B, CARM1, CEP76, UBQLN2, UBE2L3, ADNP, PIGT, GPN3, HEATR3, RAD51D, CREBL2, SYN1, ZNF91, APP, TBC1D24, DACT3, RADX, SCRT2, HNRNPL, SLC6A4, ALKBH6, CRIP2, PI4KA, KLK10, BAHD1, NKPD1, SLC27A2, LIN52, TEDC2, CAMSAP3, PRRT2, ZNF597, CFAP20, SMIM10L2A, MYCBP2, SNAP29, ACR, TMEM97, ZNF208, PLCXD1, DHX40, FBXO31, ATP2A3, EEF1A2, PLPPR3, ARHGEF25, INTS6, MEGF8, MEIS2, AZU1, RPAIN, ANKRD54, ANKEF1, KCNC2, ZNF714, SGSH, PTHLH, CHP2, SLC23A2, ZNF843, HAPLN4, SEZ6L2, ESRP2, PCNT, KPTN, DUS1L, RAB15, MAP2K5, CASK, SRPRA, CAMKK2, TMEM179, SLC25A42, HERC1, GALC, KCNN1, PNMA1, HOMER3, BEX1, ZNF48, SLC35E4, COL2A1, XYLT2
Column: elife-70779-fig8-data2.xlsx-Raw_enrichment_results-Unnamed_1036
Caption: of the adjusted p-value of each term. See also Figure 8—source data 1 and **Figure 8—source data 2**  Enrichment results of the genes in the consensus module (colored ‘turquoise’)

Genes (204): GLYR1, CLTC, TXNDC16, SNAP29, TASP1, PDYN, NPTN, SLC26A11, RRP7A, TOX3, PPME1, MAST3, PRKCB, CDIPT, NAPA, DOC2A, CSNK2A2, ATP6V0C, GRB2, SBNO1, ALPK3, PRPS2, RPS6KA4, CEP170B, INTS6, KITLG, OBI1, SEH1L, PPP1R9B, CCDC32, MOCS3, SARM1, SLC9A6, TBC1D8B, FOXRED1, RCVRN, ZNF57, MYADML2, IL17RA, MGRN1, PMEPA1, BLOC1S3, TEDC1, AP3B2, SLC37A1, PKNOX2, PFKM, SPRYD4, B4GALT6, FBXO27, CRABP1, SULT2B1, ELAVL1, CASK, YIPF2, TM2D3, WDR44, CTXN1, TIMP2, YPEL1, ZNF441, ARVCF, MPPE1, BORCS5, ZNF382, CFAP410, EPN3, KLHL34, TLK2, CILP2, ASMTL, CSNK1G1, CCNE1, AGAP2, SLC35A2, ASPG, TCEAL1, DCC, PTPRR, RNF34, IFT38, SYNDIG1L, SYNGR1, DUSP3, ARMC6, JPH3, PRR36, MED31, FLRT3, PPFIA2, TOMM34, TMED3, SEPTIN6, TBC1D24, ELK1, ZNF235, CLIP3, ZNF91, RAB22A, SPRED1, NKRF, TMEM59L, TDRD12, KLF5, ZNF410, SBF1, PLEKHD1, UBE2L3, ZCCHC18, NECAB2, FAM216A, AFF2, DGKH, SLC7A4, ZNF675, ST3GAL2, ZXDB, STMN3, ACOT4, STRN4, ADAMTS5, CDS2, ACOT8, FASN, VPS33B, MED16, TMEM143, RASGRF1, PLCXD1, ZNF493, LOC102724594, PKD1, SPATA7, NLE1, BRCC3, GABPB1, KAT7, EDN3, ZNF324B, NACC1, RDH11, MAGEL2, RASL11A, RUNDC3A, GPHN, AZU1, SYT5, PIN1, ADPRHL1, CAMSAP3, MOV10L1, TERF2, EGLN2, OSBPL8, DACT3, ST13, OSBP2, ZNF77, NF1, ARMC7, SLC16A8, ZFP90, IGLON5, BMAL2, CACNG4, SKA1, SLC25A41, PTRH2, PRC1, DYNLT3, ZNF267, LRRC57, IGFL4, SPIN3, PAFAH1B3, FXYD7, G6PC3, FAM110A, PFAS, YJEFN3, ZNF689, ZNF575, DPF1, MISP, SKOR1, CCDC91, TBC1D25, LRFN1, CDKN1B, SLC9A7, KCNC2, AHSA1, PLA2G15, IDS, STRN3, OTUB2, AKAP10, SVOP, SPNS2, ABR, KREMEN2, ATP7B, PSPN, PITPNM2
Column: elife-70779-fig8-data2.xlsx-Raw_enrichment_results-Unnamed_1037
Caption: of the adjusted p-value of each term. See also Figure 8—source data 1 and **Figure 8—source data 2**  Enrichment results of the genes in the consensus module (colored ‘turquoise’)

Genes (208): HOMER2, UCHL3, ZNF208, SLC8A3, PPP6R1, DRG1, OTUD5, MTRFR, AP4S1, PNMA8B, PWWP3B, ARHGDIG, FSIP1, CDK16, ARHGEF9, KRABD4, GPATCH1, BMP2, ZSWIM3, ZBTB45, GPR137C, DMXL2, C17orf100, TP53TG3D, TMEM191C, CILP2, KCNS1, STK35, FKRP, MAPK1, SLC25A42, STT3A, HEMK2, ZNF615, MAPK8IP2, STRN4, ATP2B1, BFSP1, NAGPA, PPP4R4, TTC8, EXOC3L2, ZNF829, BAIAP2L2, TMEM179, PNMA1, AHNAK2, PCSK1N, ENDOV, MINAR1, KLHL26, PTCHD1, LTBP2, SUMO3, PKMYT1, IER2, AKAP11, SHFL, CREBL2, IL34, MGAT3, ZFY, CFAP119, ELAVL1, RBM11, PLPPR3, FLT3, PIF1, SLC38A8, ZNF91, SLC7A4, NDFIP2, POLR3F, FTSJ1, ALG11, GAS7, HSFX1, CACNA1G, VPS33B, AP2B1, SLC6A15, ASMTL, ITGA3, PDPK1, CSNK1D, YPEL1, TSHZ3, PANX2, TMEM272, SYT1, PSMD12, PACSIN2, SEPTIN6, XRCC1, SYNGR4, RHOF, PPTC7, SPINT2, CLEC4G, DNAJC5, TLCD3B, RANGRF, CLTRN, SLX4, ACTN1, SEZ6L2, R3HDM4, SLC7A6, UBE3B, ZSWIM9, WDR4, KCNG1, IL11, INSYN1, SPIN2B, ZCCHC12, HAUS2, RAB22A, MCF2, PBX4, FAABTP, ADAM11, ZNF519, WDR7, RAC3, UPF3B, XYLT2, DCC, MARCHF9, B9D2, ARNT2, CRK, TIMM29, GALR2, CASKIN1, VAPB, HAS1, PRPS1, GLS2, NOL4, MESP1, METTL22, ATP6V0C, CA4, TMTC1, GAREM1, RPGRIP1L, TMEM185A, TGFBR3L, PIK3R2, CBARP, ZNF233, P4HA3, KLHL42, DCUN1D2, SELENOV, AFG3L2, CRB3, NTRK3, RAB9B, USP22, TMEM145, PTRH2, EXOSC6, LRRC37B, CACNG3, TMEM121B, RAD51, LSM14B, ZNF529, TLE6, ADAMTS10, SPHK2, TUBGCP5, ZNF726, KLHDC4, FAM234B, FAM161B, TANGO2, MPP3, MYBBP1A, ZNF77, SV2B, RANGAP1, LRFN3, CANT1, JPT1, ASB8, RSPO4, ZNF681, B4GALNT1, ASMT, NSDHL, SLC25A23, CHRNA5, HAS3, OSBPL8, GINS3, EIF2S1, AP1S2, HDAC5, CYB561, TIRAP, TSPAN7, ZNF69, NDN, NRXN2, ALKBH1
Column: elife-70779-fig8-data2.xlsx-Raw_enrichment_results-Unnamed_1038
Caption: of the adjusted p-value of each term. See also Figure 8—source data 1 and **Figure 8—source data 2**  Enrichment results of the genes in the consensus module (colored ‘turquoise’)

Genes (211): SHANK3, TFE3, MEGF8, CRTC1, MPP2, TDP1, RTL9, ZNF41, ANKRD27, RBBP9, GCHFR, MAGEL2, TCEA2, NUDT4, TRAP1, UBE2L3, MARCHF9, TUNAR, ARNT2, CHTF8, PATE2, PGP, CCDC184, YWHAH, PNMA3, PORCN, MTUS2, CA4, SLC9A7, RBFOX3, CCT8, VSTM2B, ST8SIA3, ZNF628, PGAP6, CD99L2, PRMT7, PPP2R1A, ADAMTS10, AHNAK2, WDR88, GNPNAT1, ST8SIA2, KCNJ12, AARS1, TMEM229B, PGM2L1, ENOX1, CYP27B1, TUBB4A, NTS, MARK4, TMEM184B, TMEM74B, EPN3, CACNA1A, TMOD2, ALG1, APPBP2, TMX4, RASGRP2, POLR2E, ARSL, SCARF2, PWWP3B, JAG2, CLDN6, PDK3, LMO7, UNC119, HROB, CA10, ZNF878, GLCE, DET1, LIN7A, NPTX1, CKAP2, NOL4, CHRNA3, SLITRK1, NOP56, UPF3B, RADX, ZCCHC18, TMEM191C, SS18L1, ZNF875, NRIP1, NAV3, HYLS1, PTGES3, MPPED1, NDRG4, BCL7A, MIEF1, CEMIP, ZNF726, MESP2, MBD2, PWWP3A, SNRPN, ZKSCAN2, ZNF317, PIGT, ACE, FLYWCH1, GGN, ZNF410, CDT1, AMER1, SEH1L, RAB3A, AREL1, MED6, BORCS8, ZFP64, CYTH2, PBX4, PDK2, VPS35, ADARB1, SLC43A2, ZNF675, PGRMC1, ESCO1, ZC3H7B, FTO, RNF157, KIRREL3, SNAPC2, KPNA2, BTBD1, FBXL19, TRHDE, CDKN1B, NRXN3, CTSA, GALNT16, RASL10B, PKNOX1, GGA3, TMEM143, MTFMT, PDPK1, RNF113A, CAPRIN2, ASGR1, COQ6, GIT2, NDEL1, AP1S2, DYRK1B, MBTPS1, SV2B, BRSK1, RHOT1, FUT1, STOML1, MAPRE2, BBC3, SLITRK4, ZNF285, CALM3, PNMA6A, CRB3, KCTD13, MAPK3, ASMT, CUX2, CCNDBP1, ATP1A3, DENND6B, AKAP6, FDX2, PEX26, SYNE4, ATP7B, RBBP7, PPM1F, ZCCHC3, DUS1L, MAPK1, GSG1, GLTPD2, CALB2, ZNF91, DDX55, FKRP, CELF5, ZNF280B, SEC23B, ZNF14, FOXK2, TMEM186, EDN3, PTHLH, SCO1, ZNF382, AZU1, SMARCA4, GPR176, PRR36, VAPB, SCARB1, ZXDB, EFTUD2, IRGQ, GAS6, PIM2, TLE6
Column: elife-70779-fig8-data2.xlsx-Raw_enrichment_results-Unnamed_1039
Caption: of the adjusted p-value of each term. See also Figure 8—source data 1 and **Figure 8—source data 2**  Enrichment results of the genes in the consensus module (colored ‘turquoise’)

Genes (208): DOC2A, ZNF682, HSDL1, NUDT14, CCDC92, ARG2, DACT3, TULP2, DESI1, CLIP3, USP7, HS3ST4, LOC102724594, KREMEN2, TLE5, RADX, USP25, PCBP3, AMER1, ZNF317, SNPH, INSM1, RBBP7, GALR2, DOK5, ADCY9, TM6SF1, APC2, SRP54, ESRRB, FRMPD3, FASN, MESP1, LMAN1L, PLCB1, EIF2AK4, SLC7A1, CYP27B1, RILP, HYLS1, KCNH6, PGBDF, MYH10, RAB27B, RHOXF1, RHBDL3, KLHL22, C17orf107, ZNF528, ATP2B3, SLITRK5, SAMD14, BMP4, GDPGP1, FAM161B, ZNF829, ZNF335, C14orf132, B3GNT4, CCDC106, FAM234B, LIN52, TTC9, LSM14B, TOM1L1, RNPS1, ALG11, RSPH14, NAA20, CBX8, STS, METTL1, TUBB4A, ALDOC, UBE2L3, PNMA6F, HEXIM1, DLG4, ZNF675, U2AF1, RASGRF1, ARSG, SYT1, PHLDB3, ZSWIM4, PHLPP2, HAPLN4, FAM174B, RHOV, TUBA8, BRAP, SULT4A1, BAIAP2, PPM1F, NOS2, SYNGR4, RYR1, APPBP2, AFF2, CCDC120, CLCN4, LYPD5, OTUD5, FLYWCH1, SYN1, CTSA, TLNRD1, RAB40B, PAK3, IL34, PSMC4, XK, TDRD12, MAPRE2, ORC6, EBP, GRIK1, PMM2, GNAZ, ARHGAP35, MED16, LSM12, PPFIA2, MAP4K2, REPS2, IL11, USP11, ADPRM, CEMIP, TLK2, ZNF213, SEL1L, TMEM255A, ASB16, RMC1, SERP2, ESCO1, HRH3, PSMC1, YPEL1, PDCD7, ZNF681, ARSL, TSC22D3, GNAS, DENND5B, ZNF570, FZR1, ZNF426, GABRQ, ZNF563, SEPTIN6, NEDD4L, KITLG, PRIM1, ZNF180, CTXN1, HOMER3, ZSCAN29, MRPL42, ZC3H12B, PTPRA, ZNF468, PDE4A, ST8SIA2, NDN, SMPD3, POLD3, DDX25, PPP6R2, UBE2O, ZNF48, LYLDT1, INO80C, MYCBP2, SLC39A9, SUGT1, CES5A, LRP3, NRSN2, RFPL2, MEIS3, TGFBR3L, UTP4, CBARP, CBFA2T3, STX1B, ERCC2, LMTK3, C19orf12, KCNJ4, KIF23, MCOLN1, GRIK5, SNURF, DDX3Y, PDE4C, ATXN7L3B, ATP2A2, PARP2, MAPK6, GRIN2B, CCDC91, GOT2, PIGQ, ADSL, AACS, SPC24
Column: elife-70779-fig8-data2.xlsx-Raw_enrichment_results-Unnamed_1040
Caption: of the adjusted p-value of each term. See also Figure 8—source data 1 and **Figure 8—source data 2**  Enrichment results of the genes in the consensus module (colored ‘turquoise’)

Genes (210): RRP1B, LRFN1, TSPAN7, PPP2R5B, PDCD2L, RMC1, AMN1, WDR88, MAGIX, COQ6, SLC25A17, PALM3, LRRC49, TTC9B, DCT, PVALEF, BCAS3, NAPB, G6PC3, GNA11, SLC6A15, CDH8, NALF2, METTL1, ZNF263, SREBF2, KCNC2, SLC2A11, PPP1R9B, ZNF778, TMEM191B, HACD3, PNCK, TRPC5, R3HDM4, HEXIM2, TMUB2, CBLN4, NCAM2, PLK5, CYTH2, ZNF223, PVR, RAI2, ASB12, PSMD11, MAP3K10, BUB1B, HRH3, PRR36, KCTD4, TMTC1, UBL3, KANSL2, LHB, FLRT2, CSNK1D, YPEL1, SBF1, KDM8, WDR7, LYSMD4, NIP7, HCCS, ZNF668, RPA1, FAM222B, TLCD3B, NEURL4, GABRB3, TP53AIP1, CNMD, SNAPC2, TMSB4Y, CDON, EDN3, ZNF335, CBX4, ATP2B1, FAM174B, UTP14C, SYNDIG1L, ZNF569, ZNF821, ZNF726, PORCN, GDPGP1, REPS2, PLEKHD1, CYGB, SLC12A5, VPS33A, POLR1G, TMEM132D, AVP, COG1, FKBP1A, BTBD6, RDH11, TLNRD1, ZNF845, VPS18, MEX3B, KLHL33, CDKN2D, HDIP1, CDKN3, ZNF626, ZNF41, VAC14, ZNF574, DPF1, TM6SF2, MAP3K9, ADAD2, C1GALT1C1, CORO7, STRN4, RAB3D, H4C16, TIAM1, LIN7A, STS, COX11, TUBGCP4, GID8, TTC39C, MCOLN1, KPTN, RTN4RL1, JOSD1, ZNF562, DDX25, BCL2L10, SYN3, SMARCA1, GRP, SLC25A42, VPREB3, PAK5, SSBP4, MFSD12, COL6A1, RBM11, TBC1D25, TANC2, KCND1, OBI1, CPLX3, ZNF774, ANKRD34C, NPAS1, ARHGAP44, MAPK1, CFAP61, ATP2B3, HECTD4, PNPLA3, SLC39A6, SDR9C7, ZNF382, ANAPC7, ZFP90, RNF157, NSDHL, DHPS, ZNF681, SULT2B1, GRIN2B, HAPSTR1, WDR13, SNRPN, ZNF575, ZNF689, CCL3, GSKIP, ACSL4, NLK, FRMPD4, INSM2, RNF113A, CCNE1, ATP23, ZNF280B, EPN1, PI4KA, RAB40C, TRIB3, GNAO1, CAMTA2, RCVRN, IRF2BPL, GH1, KREMEN2, TMED3, CHRDL2, UBE2S, INO80C, RNF128, EFNA2, PRPS1, ZNF559-ZNF177, ABCA3, CALM1, IDS, ELAVL1, TBCD, ZSCAN2, PKMYT1, NTN4
Column: elife-70779-fig8-data2.xlsx-Raw_enrichment_results-Unnamed_1041
Caption: of the adjusted p-value of each term. See also Figure 8—source data 1 and **Figure 8—source data 2**  Enrichment results of the genes in the consensus module (colored ‘turquoise’)

Paper: PMC9005191 (part 94 of 167)
